Gene lists read by software from the paper's tables and supplementary files (Rummagene). Names were converted to human gene symbols, whatever the organism studied; row order is not kept.

Genes (5): CPS1, BTD, RPE65, SCN5A, ASL
Column: bmjmed-4-1-s006.pdf-2-Unnamed_1

Genes (5): BCKDHA, KCNQ1, PHEX, KCNH2, FGF23
Column: bmjmed-4-1-s006.pdf-9-Unnamed_1

Paper: PMC12658509
